Source: Rummagene, which extracts columns of genes from supplementary tables. Genes are given as human symbols even where the study used another organism, and not in the table's order.

Genes (776): MET, BAX, NCOA2, NT5C2, ERCC5, AFF4, CDH11, MARK2, EPS15, BCL3, UBE2A, PTK6, SRGAP3, SGK1, PTMA, EXT2, MAP2K1, BMPR2, MN1, TOP1, RPL10, BIRC6, CBL, TFE3, ABCB1, MITF, CASP8, PTPN13, TFG, CREB3L2, CTCF, APC, SDHC, KEL, CHCHD7, PRDM2, PAK2, BCR, HTRA2, EGR2, KEAP1, CYP2C8, FOXO3, NIN, PCM1, KAT6B, PDGFRA, HOXA13, DDX5, SND1, CAMTA1, SH2B3, EZR, KLF6, RPS6KA3, CNOT3, KMT2C, EGFR, RGPD3, DHX9, IRF4, BCL2, MSH2, NOTCH1, ATM, FOXA1, ASXL2, FUS, U2AF2, GTF2I, PABPC1, FANCE, FOXA2, CARD11, RECQL4, MYO5A, RBFOX1, FIP1L1, RAD51B, UGT2B17, SIX1, FANCF, CRTC3, LMO1, ATF7IP, SBDS, PPM1D, H3-3A, SMAD2, BTG1, ACKR3, HSP90AA1, AMER1, ZNF814, PRKACA, PIK3CA, AKT3, CD58, HOXA11, FOXL2, DNMT3A, ZNF93, LCK, SS18L1, APOBEC3B, TRIM33, PDCD1LG2, VAV1, IL21R, ENPEP, SSX2, IL6ST, TGIF1, RB1, PTPN6, WIF1, SETD2, KLF4, JAK2, CD274, SSX1, GNA11, PPFIBP1, RAC1, TNFAIP3, PIK3CB, TAL1, DDX10, STAG2, PTPRT, HSP90AB1, DROSHA, TCF3, RBFOX2, PTPRB, MTOR, NDRG1, FGFR4, HOXD13, WRN, SUSD2, ID3, GNAS, HRAS, FES, NKX2-1, NOTCH2, FOXP1, FH, RBM38, EPHA7, CDKN2C, DCC, TOP2A, STIL, RSPO3, CASZ1, HOOK3, TRIP11, PIM1, FGFR1, TMPRSS2, LPAR4, IDH1, UBR5, UBE2D2, PTPRC, IFNAR1, PDPR, FSTL3, ZNF429, FANCC, ESR1, OLIG2, CHD4, TSHR, TCEA1, PBRM1, ETV4, WWTR1, HIP1, FLI1, DDX6, ZNRF3, ZNF384, RNF213, BCOR, NEFH, HLF, KDM5A, MYH11, IKZF1, NFE2L2, SPOP, TAL2, RNF6, PTEN, BMPR1A, MYCL, RANBP2, KLHL6, CDK6, AJUBA, LY75-CD302, MYC, ACSL3, SOHLH2, SRSF3, CREB1, NRG1, CCDC6, TLX1, PHF6, BUB1B, SDC4, NCOA1, MGA, ZFHX3, KIF5B, DDX3X, ATP1A1, FANCA, USP8, CDKN1B, RIPK1, FGFR3, TENT5C, CNBP, GPHN, GAS7, RNF43, PPP2R1A, GMPS, MLH1, ZBTB20, CLTC, ALK, BARD1, NSD3, NBEA, SSX4, CANT1, CPEB3, KMT2D, CDH10, ACVR2A, KLK2, MAP2K7, POU5F1, HOXC13, CALR, RASA2, KCNJ5, PRR14, ATG7, DTX1, ATR, MAP3K13, MAFB, ARHGAP35, CD74, BRCA2, BTK, ZNF148, MLLT10, ZNF331, TCL1A, RARA, PRKD2, MDM2, HLA-B, PER1, PRKAR1A, TCIRG1, ERC1, DNM2, HERPUD1, KDR, PAX7, RBM15, ING1, NUTM2D, NAB2, MAX, NIPBL, ROS1, SFPQ, PCMTD1, RUNX1, PAX8, PEG3, DAZAP1, ARID1B, BIRC3, CCR7, PIK3R1, TAF15, SMARCD1, TRAF7, PML, NF2, ELL, FN1, SYK, ZFP36L1, KLHL36, BCL11A, RAD21, PPP6C, PDGFRB, PDE4DIP, TCF7L2, PMS2, SLC45A3, USP9X, CTNNB1, CCND2, AXIN1, IRF1, CRTC1, ASPSCR1, HNF1A, TP53, TLL1, PPT2, CDH1, MEF2B, TPM3, NUP98, WDR45, DDB2, ATRX, JUN, TSC2, TERT, PRKCB, CCND1, NPEPPS, SEPTIN9, RSPO2, POT1, ELF3, RASA1, ERCC2, SOX9, VHL, ERCC4, EIF4A2, INO80, ERBB3, LASP1, TPM4, TCF12, FANCG, CHEK2, AKT1, PARP4, SUFU, MDM4, FBLN1, RHPN2, AFF1, BCL11B, ERBB4, CBFB, MEN1, BAP1, FBXO11, PRF1, MAP3K1, MLLT3, SLC34A2, STAT6, LATS1, CLTCL1, ZEB1, MYB, DGCR8, SF3B1, FOXD4L1, GLI1, TCF4, RELA, IDH2, ARNT, PBX1, NXF1, NCOA4, FLCN, FGD5, STAT5B, ERG, NFKB2, LATS2, MCM3AP, RBM39, SMARCE1, PRCC, TFAP4, NR4A3, FAS, MAML2, PICALM, IKZF3, EXT1, CBFA2T3, KDSR, SMARCA1, EWSR1, DCSTAMP, ELK4, MED12, DDIT3, CEBPA, KTN1, FBN2, HGF, ZNF165, CMTR2, ETV5, CREBBP, REL, ATP2B3, PRRX1, EML4, SOS1, CUX1, ZNF680, RPL22, GNA13, USP6, HIF1A, CLIP1, FCGR2B, FAT3, PPARG, ESRRA, DUSP16, LTB, GRIN2A, BCL9, RAF1, MAP2, PAX5, RABEP1, ARHGEF10, ZBTB16, SDHAF2, TLX3, RSPH10B2, GATA2, ZNF208, FAT2, ZMYM2, COL2A1, ETNK1, LYL1, PLAG1, HOXD11, IL7R, PHOX2B, CR1, PREX2, DAXX, PDGFB, ABL1, TGFBR2, KIFC1, RPS3A, NFATC2, FAM174B, DEK, MYD88, EIF1AX, NKTR, WAS, GNAQ, TFEB, EZH2, GOLGA5, SETDB1, SIRPA, BCL10, SETBP1, HLA-A, TRIM24, ABL2, KNL1, NFKBIE, ETV6, POLD1, AKT2, RMI2, TNFRSF17, H4C9, ELN, TPR, WT1, CACNA1D, ARHGAP5, TEC, FAM186A, STK11, SS18, NUTM1, SMO, LIFR, AXIN2, MLLT11, BRD3, ELF4, HSPG2, CREB3L1, SDHD, ASXL1, KDM5C, NUMA1, FOXO4, ABI1, GNAI2, BRIP1, LOX, MPL, PRDM16, BCL2L12, COL1A1, FGFR2, RGL3, NUP214, PALB2, NRK, RGS7, BCL6, IRAK1, FANCD2, NONO, MYOD1, CCNE1, AFF3, EBF1, MTCP1, CBLC, BLM, SMARCB1, CCND3, AR, ERBB2, PAX3, SP140, DDR2, U2AF1, TRIM49C, CARS1, MUC1, RRAGC, ARHGEF10L, PSIP1, CDX2, FAT1, POU2AF1, RXRA, ERCC3, SMAD4, FAT4, RPN1, TP63, PLCB4, MSN, TMEM127, SOX17, ARID2, SFRP4, TET2, CDC73, ARID1A, CD79A, P2RY8, SDHA, SRSF2, KAT6A, MAF, EFTUD2, LEF1, PTPN11, LRIG3, PAFAH1B2, SIN3A, HOXA9, MLF1, XPA, WNK4, EP300, LMO2, ATF1, SOX2, CNTRL, RET, PTPN14, EPHA3, MB21D2, POLQ, NCOR2, FBXW7, MECOM, LDB1, NTRK3, KRAS, MAPK1, PTCH1, NF1, BRCA1, DCAF12L2, ZNF721, LZTR1, ETV1, LRP1B, XPO1, CRLF2, SMARCA4, ATIC, ZNF521, BRAF, TRIM27, CBLB, RALGDS, FCRL4, RHOH, MYH9, NRP1, FLT4, SOX21, SUZ12, GPC3, WDCP, ITK, RHOA, SALL4, NFKBIA, MUTYH, RBM10, SATB1, SH3GL1, ALB, RAP1GDS1, JAK1, PTPRD, BRD4, PCDH17, PRDM1, BRD7, TRAF3, TNC, MAP2K4, CRNKL1, JAK3, SDHB, SFMBT2, USP44, TET1, KIT, BCORL1, GATA3, BCL7A, SMC1A, PTPRK, ACVR1, CXCR4, NSD1, ZRSR2, SETD1B, CSF3R, STRN, POU2F2, TRRAP, DCTN1, CYSLTR2, DOT1L, KDM3B, NSD2, HEY1, CDKN2A, DIS3, ZNF626, POLE, NPM1, PCBP1, TBX3, FAM135B, PRKCD, PLCG1, XPC, PPP3CA, LPP, FOXO1, GOPC, NCOR1, CCNB1IP1, HMGA1, HNRNPA2B1, LMNA, ZCRB1, PATZ1, H3-3B, ZXDB, FHIT, MAP2K2, B2M, SET, HMGA2, EIF3E, ZNF780A, MYCN, NBN, KMT2A, FLT3, CDKN1A, IFNGR1, HOXC11, IL2, RUNX1T1, BCLAF1, GATA1, ARHGAP26, HERC2, QKI, DNAJB1, MRTFA, ZFX, ARHGEF12, FEV, EPAS1, NUTM2B, NT5C3A, MSI2, KMT2B, MALT1, DICER1, TBL1XR1, MLLT1, NTRK1, EPHA2, KDM6A, STAT3, CEP43, KLF5, CUL3, IRS4, EHD2, SMAD3, NRAS, MLLT6, RPL5, CIC, CYLD, NPRL2, SOCS1, SPEN, AFDN, CD79B, FUBP1, CDK12, MSH6, ARAF, ZBTB7B, CIITA, TSC1, SRC, WNK2, YWHAE, CDK4, NFIB, RRAS2, IKBKB, TNFRSF14, BCL9L, CHD2
Column: Table_2.xlsx-Supplementary_table_1-symbol

Paper: PMC11755346
